Gene lists read by software from the paper's tables and supplementary files (Rummagene). Names were converted to human gene symbols, whatever the organism studied; row order is not kept.

Genes (30): ALOX5AP, BIRC3, C1R, C1RL, C1S, C5AR1, CALHM6, CD44, CDCP1, CEBPB, CFB, CH25H, DUSP1, F13A1, HMOX1, IL6, JUNB, NAMPT, NFKBIA, NFKBIZ, PTX3, RBM47, RDH10, S100A4, SAA1, SAA2, SOCS3, SOD2, TIPARP, TNFAIP3
Column: Table_8.xlsx-8A-Supplementary_Table_8A_Upregulated_CT_DEGs_in_M13_module_positively_correlated_with_neurologic_deficit_along_with_WGCNA_module_membership_measure_in_decreasing_order
Caption: M13 module interconnectivity (correlation between gene expression level and module eigengene (kME) = 0.911; **Supplementary Table 8A**  Click here for additional data file

Genes (9): APOL1, APOL6, DDX60, GBP4, HERC6, HLA-E, IRF1, PLAAT4, TLR3
Column: Table_8.xlsx-8B-Supplementary_Table_8B_Upregulated_CT_DEGs_in_M15_module_positively_correlated_with_neurologic_deficit_along_with_WGCNA_module_membership_measure_in_decreasing_order
Caption: M13 module interconnectivity (correlation between gene expression level and module eigengene (kME) = 0.911; **Supplementary Table 8A**  Click here for additional data file

Genes (5): DEPTOR, NR1D2, PRKCE, SCN1A, SLC24A2
Column: Table_4.XLSX-LE_only_UP-Unnamed_6
Caption: deficit group revealing a strong inflammatory signature and downregulated genes showing cell cycle-related processes (**Supplementary Table 4**)  Click here for additional data file

Genes (688): A4GALT, ABCA7, ABI3, ACAP1, ACSS1, ACSS3, ACTC1, ACVR2A, ADAM22, ADAM23, ADAMDEC1, ADAMTS9, ADHFE1, ADRA2A, AFAP1L2, AHNAK, AIF1, AIMP2, AKT3, ALDH3B1, ALDOC, ALOX5, ALOX5AP, ALPL, ALPP, AMOTL2, ANKRD10, ANKRD22, ANO8, AOX1, AP3B2, AP4M1, APBB1IP, APLNR, APOF, APOL1, APOL2, APOL6, ARHGAP11A, ARHGAP15, ARHGEF25, ARHGEF35, ARHGEF7, ARID5A, ARRDC1, ARSG, ASF1A, ASF1B, ASPM, ATP13A5, B4GALNT1, BAAT, BATF3, BCAM, BCL7A, BCOR, BDKRB1, BDNF, BIN2, BIRC3, BIRC5, BMP5, BRME1, BUB1, BUB1B, BZW2, C14orf39, C18orf54, C19orf38, C1R, C1RL, C1S, C1orf226, C3, C5AR1, C6orf15, C9orf50, CA11, CA13, CA3, CACNA2D4, CALCRL, CALHM6, CALN1, CAPN5, CARD16, CBX2, CCDC107, CCDC69, CCDC85A, CCL4L2, CCN4, CCNB2, CCNE2, CCP110, CCR1, CD109, CD274, CD300E, CD44, CDC20, CDC6, CDC7, CDCA2, CDCA7, CDCP1, CDH3, CDK1, CDK4, CDKN1B, CDKN3, CDSN, CEBPB, CELSR3, CENPA, CENPF, CENPH, CENPL, CENPW, CEP85, CFB, CH25H, CHI3L2, CHL1, CHMP4C, CHN1, CHODL, CHRNA3, CKAP2, CKS1B, CKS2, CLDN20, CLEC7A, CLGN, CLSTN2, CMKLR2, CMYA5, CNIH3, CNPY4, CNTNAP3, CNTNAP3B, COCH, COL11A1, COL25A1, COL28A1, COL6A2, COL7A1, COL8A2, COL9A1, COLEC12, COPS6, CPA6, CPAP, CPNE8, CPS1, CRB1, CRISPLD2, CSTA, CTDSP2, CTHRC1, CTNNA2, CXCL1, CXCL2, CXCL3, CXCL5, CXCR4, CYBB, CYP1B1, CYP3A4, DACH1, DCT, DCX, DDX3Y, DDX60, DEF6, DENND2C, DENND3, DEPDC1, DEPDC1B, DEPDC7, DHCR24, DHCR7, DLL1, DMRT2, DNA2, DNAH14, DNLZ, DNM3, DPYD, DRAM1, DTL, DTNA, DTX3, DUSP1, DYRK2, E2F7, ECT2, EFCAB5, EFHD2, EGR1, EIF1AY, EIF3M, ELMOD1, ELP4, EMB, EMID1, ENO3, ENOSF1, EPCIP, ERBB3, EREG, ESCO2, ESPL1, ETV1, ETV7, EXO1, EZH2, F13A1, FAM117B, FAM13C, FAM43B, FAM89A, FBLL1, FBXO5, FCGBP, FCGR1A, FCGR3A, FCRLB, FERMT1, FGF12, FGL2, FIP1L1, FLACC1, FOS, FOSL2, FOXN2, FOXP2, FREM3, FRMPD2, FRMPD4, FRZB, GAB3, GADD45B, GBP3, GBP4, GCHFR, GCNT1, GDF1, GDF5, GDI2, GFPT2, GGH, GIMAP1, GJC3, GLCCI1, GLS2, GLT8D2, GNA14, GNG2, GNG4, GPC3, GPLD1, GPR132, GPR180, GPR183, GPR63, GPR85, GPRIN3, GPX7, GRB14, GRIA1, GSDMD, GSTM1, GTSE1, GULP1, H1-5, H2AZ1, H2BC12, H3C4, H4C3, HABP2, HAMP, HERC6, HES5, HES6, HIP1, HLA-DRA, HLA-E, HMGB2, HMGN2, HMOX1, HOXA9, HOXB13, HOXB3, HPR, HRH2, HSD3B7, HSPA6, HTATIP2, HTR2B, ICA1, IDI2, IDUA, IFITM2, IGFBP6, IGFBPL1, IL13RA1, IL18BP, IL21R, IL27RA, IL4R, IL6, IL6R, IL7, ING1, INPP5D, IPCEF1, IQGAP3, IQUB, IRAK3, IRF1, ITGA2, ITGAM, ITIH4, ITPR1, ITPR3, JOSD2, JUNB, KCNC1, KCNE4, KCNH7, KCNK3, KCNQ1, KCNS3, KCNT2, KDM5D, KIAA0408, KIF11, KIF14, KIF23, KIF2C, KLF2, KLRC2, KLRC3, KRIT1, KY, KYNU, LAPTM5, LBR, LCORL, LGR5, LGSN, LIF, LILRB1, LIN9, LNP1, LNPEP, LNX1, LONRF2, LRP6, LRR1, LRRC1, LRRC25, LRRC66, LRRK1, LY75, LYL1, LYPD6, MACROH2A2, MAD2L1, MAGEH1, MAN1C1, MAP3K6, MARCHF9, MB21D2, MBTD1, MCHR2, MCM10, MCM2, MCM7, MDM4, MEGF11, METTL1, MEX3A, MEX3B, MFAP4, MFAP5, MICB, MIP, MIPOL1, MLLT11, MMP14, MMP7, MND1, MNDA, MPZ, MRPL11, MRPL45, MRPS17, MSX2, MT1G, MT1M, MT2A, MTAP, MTMR7, MVD, MYB, MYBL2, MYCN, MYO1F, MYO7A, MYOT, NAMPT, NBEAL2, NCAPG, NDC80, NEB, NEIL3, NEK2, NFIB, NFKBIA, NFKBIZ, NHLH2, NHS, NIBAN2, NIPAL2, NLGN4Y, NOG, NOS1, NRGN, NTN4, NUDT21, NUF2, NUSAP1, NXPH1, OAF, OGFRL1, OGN, ONECUT2, OS9, P2RY13, P2RY6, PANK1, PARD3B, PATE2, PBK, PCDH11X, PCDHB12, PCDHB13, PCDHB3, PCDHB6, PCDHB7, PCDHGA11, PCDHGB6, PCID2, PDE1C, PDE7A, PDGFD, PDGFRA, PDHA1, PERP, PFN2, PHACTR2, PHLDA2, PHYHD1, PHYHIPL, PIGQ, PIK3R3, PLA2R1, PLAAT1, PLAAT4, PLAAT5, PLAC8, PLAGL1, PLCG2, PLCXD3, PLEKHA4, PLEKHG4B, PLEKHH2, PLK1, PLXND1, PODNL1, POSTN, PPARGC1B, PPIE, PRC1, PRIM1, PRKAR1B, PRKCG, PRR15, PRRT4, PRTFDC1, PSPH, PTER, PTGES, PTGS2, PTH2R, PTPN5, PTX3, PYCARD, RAB11FIP1, RAB33A, RAD51, RAD54L, RAMP3, RANBP17, RAP2A, RARRES2, RBM38, RBM47, RCOR2, RDH10, RDH5, REC8, RELB, RGR, RGS18, RGS19, RGS2, RHBDD2, RHBDL3, RHOD, RIPPLY2, RLBP1, RMI1, RNASE2, RNASE3, RNASEH2A, RNF144A, RPE65, RPLP0, RPP30, RPS3, RPS6KA4, RSPO2, RTKN2, RTP4, RUMY1, RUMY2, RUMY4, RUNX1, S100A1, S100A4, S100A8, S100A9, SAA1, SAA2, SACK1D, SAMD13, SAMD15, SCHIP1, SCN3A, SCUBE2, SEC31B, SEC61G, SECTM1, SEMA3D, SERINC5, SERTAD1, SERTAD4, SEZ6, SHD, SHMT2, SIX1, SKI, SLA, SLC16A11, SLC1A1, SLC22A4, SLC26A2, SLC27A3, SLC2A4RG, SLC44A1, SLC47A1, SLC4A7, SLITRK5, SLN, SMOC1, SNCAIP, SNPH, SOCS1, SOCS3, SOX11, SOX4, SOX6, SP140L, SPAG5, SPI1, SPOCD1, SPSB4, SRRM3, SSBP4, SSC5D, STAR, STEAP2, STMN1, STX1B, SULT2B1, SVEP1, TAF5, TAF6, TBC1D30, TBC1D8, TCF12, TDO2, TFDP1, TFPI2, TGDS, TGFBI, THNSL1, TIGD3, TIPARP, TIPE3, TLR2, TLR3, TMC1, TMEM106C, TMEM107, TMEM154, TMEM158, TMEM191C, TMPO, TMPRSS3, TMSB15A, TMSB4Y, TMTC2, TMUB1, TNFAIP3, TNFRSF1A, TNFRSF1B, TNFRSF4, TNFSF14, TNFSF4, TOP2A, TOX, TOX3, TPST1, TREM1, TRIM56, TRIM67, TRIM7, TRMT61A, TRMT9B, TSFM, TSHR, TSHZ2, TSLP, TTK, TUBA1A, TUBGCP3, TUSC3, UBASH3B, UBD, UBE2C, UBE2T, UGT2B15, UGT8, UNC13D, UTRN, UTY, VASH2, VDAC2, VKORC1L1, VRK1, VWA3B, WARS1, YOD1, ZBTB7A, ZBTB8B, ZC3H11A, ZDHHC14, ZFP36, ZFPM2, ZFTA, ZFY, ZFYVE28, ZIC1, ZKSCAN1, ZNF174, ZNF3, ZNF385A, ZNF519, ZNF560, ZNF768, ZNF804A, ZRSR2, ZSCAN21, ZWINT
Column: Table_3.XLSX-CT_ALL_FC_1_5__DEGs-Unnamed_4
Caption: the occurrence of tumor sample sources in each neurologic deficit group is provided in **Supplementary Table 3**  Click here for additional data file

Genes (114): A4GALT, ACSS3, ADRA2A, ALPP, AMOTL2, APOF, ATP13A5, B4GALNT1, BAAT, BDKRB1, C14orf39, CA3, CARD16, CCNE2, CD300E, CDC7, CDK4, CDSN, CHI3L2, CHRNA3, CLGN, CMKLR2, CNIH3, CNTNAP3, CNTNAP3B, COL25A1, COL28A1, COL9A1, CXCL1, CXCL3, CXCL5, CYP3A4, DCT, DEPDC7, DNAH14, DNM3, EMID1, ERBB3, ETV7, FAM13C, FERMT1, FRMPD2, GDF5, GJC3, GLCCI1, GLS2, GRB14, GSTM1, HES5, HMOX1, IL6, KDM5D, KLRC2, KLRC3, LGR5, MACROH2A2, MCM7, METTL1, MEX3B, MFAP4, MFAP5, MIPOL1, MMP7, MSX2, MT2A, MYB, MYOT, NAMPT, NFKBIZ, NHLH2, NLGN4Y, NXPH1, ONECUT2, PCDHB3, PCDHB6, PCDHGB6, PHLDA2, PLCXD3, POSTN, RAP2A, RCOR2, RDH10, REC8, RGR, RNASE2, RNASE3, RSPO2, RTKN2, RUMY4, S100A1, SAA2, SEC61G, SECTM1, SHD, SLC16A11, SLC1A1, SMOC1, SOCS1, SPOCD1, SSC5D, SVEP1, TDO2, TFPI2, TMSB4Y, TOX3, TRIM67, TSFM, UBD, UBE2T, UTY, ZFPM2, ZKSCAN1, ZNF3, ZWINT
Column: Table_3.XLSX-CT_ALL_FC_2__DEGs-Unnamed_4
Caption: the occurrence of tumor sample sources in each neurologic deficit group is provided in **Supplementary Table 3**  Click here for additional data file

Genes (617): A4GALT, ABCA7, ABI3, ACAP1, ACSS1, ACTC1, ACVR2A, ADAM22, ADAM23, ADAMDEC1, ADAMTS9, ADGRD1, ADGRG6, ADHFE1, ADRA2A, AFAP1L2, AHNAK, AIF1, AIMP2, AKT3, ALDH3B1, ALDOC, ALOX5, ALOX5AP, ALPL, AMOTL2, ANKRD10, ANKRD22, ANO8, ANXA2R, AOX1, AP3B2, AP4M1, APBB1IP, APLNR, APOL1, APOL2, APOL6, ARFGEF3, ARHGAP11A, ARHGAP15, ARHGAP45, ARHGEF25, ARHGEF35, ARHGEF7, ARID5A, ARRDC1, ARSG, ASF1A, ASF1B, ATP13A5, ATP23, BAAT, BATF3, BCAM, BCL7A, BCOR, BDKRB1, BDNF, BIN2, BIRC3, BIRC5, BMP5, BRME1, BUB1, C14orf39, C18orf54, C19orf38, C1R, C1RL, C1S, C3, C5AR1, CA11, CA13, CA3, CACNA2D4, CALCRL, CALHM6, CALN1, CAPN5, CAVIN3, CCDC107, CCDC175, CCDC69, CCDC85A, CCL4L1, CCL4L2, CCNB2, CCNE2, CCP110, CCR1, CD109, CD274, CD300E, CD44, CDC20, CDC6, CDCA2, CDCA7, CDCP1, CDH3, CDK1, CDKN1B, CDKN3, CEBPB, CELSR3, CENPA, CENPF, CENPH, CENPL, CENPU, CENPW, CEP85, CFAP69, CFB, CH25H, CHI3L2, CHL1, CHMP4C, CHN1, CHODL, CHRNA3, CKAP2, CKS2, CLDN20, CLEC7A, CLGN, CLSTN2, CMYA5, CNPY4, COCH, COL11A1, COL25A1, COL6A2, COL7A1, COL9A1, COLEC12, COPS6, CPA6, CPNE8, CPS1, CRACDL, CRB1, CRISPLD2, CSTA, CTDSP2, CTHRC1, CTNNA2, CXCL1, CXCL2, CXCL3, CXCL5, CXCR4, CYBB, CYP1B1, CYP3A4, DACH1, DCT, DCX, DDX60, DEF6, DENND2C, DENND3, DEPDC1, DEPDC7, DHCR24, DLL1, DMRT2, DNA2, DNAH14, DNLZ, DNM3, DPYD, DRAM1, DTL, DTNA, DTX3, DUSP1, DYRK2, E2F7, EFCAB5, EFHD2, EGR1, EIF1AY, EIF3M, ELMOD1, ELP4, EMB, EMID1, ENO3, ENOSF1, EPCIP, EREG, ERFE, ERICH3, ESPL1, ETV1, ETV7, EXO1, F13A1, FAM117B, FAM13C, FAM222A, FAM43B, FAM89A, FBLL1, FCGBP, FCGR1A, FCGR3A, FERMT1, FGF12, FGL2, FIP1L1, FLACC1, FOS, FOSL2, FOXN2, FOXP2, FREM3, FRMPD2, FRMPD4, GAB3, GADD45B, GBP3, GBP4, GCHFR, GCNT1, GDF1, GDF5, GDI2, GFPT2, GGH, GIMAP1, GJC3, GLS2, GNG2, GNG4, GPC3, GPLD1, GPR132, GPR180, GPR183, GPR63, GPRIN3, GPX7, GRB14, GRIA1, GSDMD, GTSE1, GULP1, H1-5, H2AZ1, H2BC12, H3C4, H4C3, HABP2, HACD1, HAMP, HERC6, HES5, HIP1, HLA-DRA, HLA-E, HMGB2, HMGN2, HMOX1, HOXA9, HOXB13, HPR, HRH2, HSD3B7, HSPA6, HTATIP2, HTR2B, IDI2, IDUA, IGFBP6, IGFBPL1, IL13RA1, IL18BP, IL21R, IL27RA, IL4R, IL6, IL6R, IL7, INAFM1, ING1, INPP5D, IPCEF1, IQGAP3, IQUB, IRAK3, IRF1, ITGA2, ITGAM, ITIH4, ITPR1, ITPR3, JOSD2, JUNB, KCNC1, KCNH7, KCNQ1, KCNS3, KCNT2, KIAA0408, KIF11, KIF14, KIF23, KLF2, KLRC2, KLRC3, KNSTRN, KRIT1, KY, KYNU, LAPTM5, LCORL, LGR5, LGSN, LIF, LILRB1, LIN9, LNP1, LNPEP, LNX1, LOC728392, LONRF2, LRP6, LRR1, LRRC1, LRRC25, LRRC66, LRRK1, LY75, LYL1, LYPD6, MACROH2A2, MAD2L1, MAGEH1, MAN1C1, MAP3K6, MB21D2, MBTD1, MCHR2, MCM10, MDM4, METTL25, MFAP4, MFAP5, MICB, MIP, MMP14, MMP7, MND1, MNDA, MPZ, MRPL11, MRPL45, MRPS17, MSANTD3-TMEFF1, MSMO1, MSX2, MT1G, MT1M, MTAP, MTMR7, MVD, MYB, MYO1F, MYO7A, MYOT, NAMPT, NBEAL2, NCAPG, NDC80, NEB, NECTIN3, NEIL3, NEK2, NFIB, NFKBIA, NFKBIZ, NHLH2, NIBAN2, NIPAL2, NIPSNAP2, NOG, NOS1, NRGN, NSMF, NTN4, NUDT21, NUF2, NUSAP1, OAF, OGFRL1, OGN, ONECUT2, OS9, P2RY13, P2RY6, PANK1, PARPBP, PATE2, PBK, PCDH11X, PCDHB12, PCDHB13, PCDHGA11, PCID2, PCLAF, PDE1C, PDHA1, PERP, PHACTR2, PHYHD1, PHYHIPL, PIGQ, PLAAT1, PLAAT4, PLAAT5, PLAC8, PLAGL1, PLCG2, PLCXD3, PLEKHA4, PLEKHG4B, PLEKHH2, PLXND1, PODNL1, PPARGC1B, PPIE, PRC1, PRIM1, PRKAR1B, PRKCG, PRR15, PRRT4, PRTFDC1, PSPH, PTER, PTGES, PTGS2, PTH2R, PTPN20, PTPN5, PTX3, PYCARD, RAB11FIP1, RAB33A, RAD51, RAD54L, RAMP3, RANBP17, RAP2A, RARRES2, RBM38, RBM47, RCOR2, RDH10, RDH5, RELB, RGR, RGS18, RGS19, RGS2, RHBDD2, RHBDL3, RHOD, RIPOR3, RIPPLY2, RLBP1, RMI1, RNASE2, RNASE3, RNF144A, RPE65, RPLP0, RPP30, RPS3, RPS6KA4, RSPO2, RUMY1, RUMY2, RUMY4, RUNX1, S100A4, S100A8, S100A9, SAA1, SAA2, SACK1D, SAMD13, SAMD15, SBSPON, SCHIP1, SCN3A, SCUBE2, SEC31B, SEC61G, SECTM1, SERINC5, SERTAD1, SERTAD4, SHMT2, SIX1, SKI, SLA, SLC16A11, SLC1A1, SLC22A4, SLC26A2, SLC27A3, SLC2A4RG, SLC44A1, SLC47A1, SLC4A7, SMOC1, SNPH, SOCS1, SOCS3, SOD2, SOX11, SOX6, SP140L, SPAG5, SPATC1L, SPI1, SPOCD1, SPSB4, SRRM3, SSC5D, STAR, STX1B, SULT2B1, SVEP1, TAF5, TAF6, TBC1D30, TBC1D8, TCAF2, TCF12, TDO2, TESPA1, TEX30, TFDP1, TFPI2, TGDS, TGFBI, THNSL1, TIGD3, TIPARP, TIPE3, TLR3, TMC1, TMEM106C, TMEM158, TMEM191C, TMPO, TMPRSS3, TMSB15A, TMTC2, TMUB1, TNFAIP3, TNFRSF1A, TNFRSF1B, TNFRSF4, TNFSF14, TOP2A, TOX, TOX3, TPST1, TREM1, TRIM56, TRIM67, TRMT61A, TRMT9B, TSHR, TSHZ2, TSLP, TUBA1A, TUBGCP3, TUSC3, UBASH3B, UBD, UBE2C, UBE2T, UGT2B15, UNC13D, UTRN, VASH2, VDAC2, VKORC1L1, VRK1, VSIR, VWA3B, WARS1, YOD1, ZBTB7A, ZBTB8B, ZC3H11A, ZDHHC14, ZFP36, ZFY, ZFYVE28, ZKSCAN1, ZNF174, ZNF385A, ZNF519, ZNF560, ZNF768, ZNF804A, ZSCAN21, ZWINT
Column: Table_3.XLSX-CT_only_DEGs-Supplementary_Table3C_List_of_Cellular_Tumor_CT_-Specific_Differentially_Expressed_Genes_DEGs_using_log2FoldChange_1_5and_adjusted_P_value_0_05_cut-offs
Caption: the occurrence of tumor sample sources in each neurologic deficit group is provided in **Supplementary Table 3**  Click here for additional data file

Genes (96): ACKR3, ADAMTS18, ADCY8, ANGPTL7, ANKRD54, ANO1, ASAP3, ATP5F1E, BMP6, BRINP3, BTN3A3, CASQ1, CD163L1, CHD7, CHST9, COL1A2, COX17, CPNE4, DGCR2, DMAC1, EDN3, EHHADH, ENOX1, ERC1, ERRFI1, FBXW8, FCHSD2, FKBP5, FTCDNL1, FZD1, GADD45A, GAREM2, H4C11, HAUS6, HNF4G, IGFBP5, ILDR2, IQGAP2, ITGBL1, IVNS1ABP, JPH1, KAZN, KIF21B, LUZP2, MAEL, MAMDC2, MARCKSL1, MEDAG, MGARP, MGP, MMP16, MOCOS, NASP, NOL8, NOS2, PCDH15, PCDHB10, PELI1, PHC1, PLPPR1, PRCP, PTCH2, PTHLH, RFX7, S100A13, SAPCD1, SEMA5B, SERPINE1, SESN1, SLC66A3, SLC6A8, SLC7A5, SMAD9, SMIM5, SMYD2, SOX5, STEAP1, SYCE1L, TLE3, TMEM230, TPM1, TTBK1, TUG1, UPF3A, UQCC5, VCAM1, VEPH1, WNT16, ZBED1, ZDHHC23, ZNF300, ZNF320, ZNF462, ZNF681, ZNF730, ZNF763
Column: Table_3.XLSX-IT_only_DEGs-Supplementary_Table3E_List_of_Infiltrating_Tumor_IT_-Specific_Differentially_Expressed_Genes_DEGs_using_log2FoldChange_1_5_and_adjusted_P_value_0_05_cut-offs
Caption: the occurrence of tumor sample sources in each neurologic deficit group is provided in **Supplementary Table 3**  Click here for additional data file

Genes (90): ABCF3, ACP6, ACTB, ADAP2, ANKRD62, ANO10, ANXA5, APH1A, ARC, ARHGEF40, ASMTL, BRCA2, C1QA, C1QB, CAMTA1, CD99, CFH, CIAPIN1, COG8, CSRNP1, DDX39B, DDX47, DEPP1, DEPTOR, DNAJB1, DPYSL3, DUS2, DUSP6, ECRG4, FCGRT, FOSB, GALNT10, GGA2, GPC6, GTF2H2, HCLS1, HECTD3, HLA-DRB5, IFT122, IL10RB, ITGB2, LGALS3BP, LMOD1, MRPL37, MRRF, NAXE, NBPF14, NR1D2, NRM, NTN1, OXA1L, PDGFB, PMPCA, PNMA2, PNP, POMGNT1, PPCDC, PRKCE, PRRX1, PSMB8, R3HCC1, RASL12, RHOA, RNF185, RPS26, SCN1A, SLC24A2, SLC25A1, SLC29A1, SLC7A1, SYT17, TAGLN2, TAX1BP3, TBL3, TFE3, TMEM45A, TNFRSF14, TNFSF10, TP53, TRAF4, TRAFD1, TRIM62, TYROBP, UBA7, UBE2I, UCP2, VWA8, XRRA1, ZNF701, ZNFX1
Column: Table_3.XLSX-LE_only_DEGs-Supplementary_Table3F_List_of_Leading_Edge_LE_-Specific_Differentially_Expressed_Genes_DEGs_using_log2FoldChange_1_5_and_adjusted_P_value_0_05_cut-offs
Caption: the occurrence of tumor sample sources in each neurologic deficit group is provided in **Supplementary Table 3**  Click here for additional data file

Genes (72): ALPP, ASPM, B4GALNT1, BUB1B, BZW2, C1orf226, C6orf15, CARD16, CDC7, CDK4, CKS1B, CMKLR2, CNTNAP3, CNTNAP3B, CPAP, DEPDC1B, DHCR7, ECT2, EEF1AKMT3, ESCO2, EZH2, FBXO5, FRZB, GLCCI1, GLT8D2, GNA14, GPR85, HES6, HOXB3, ICA1, IFITM2, KCNE4, KCNK3, KIF2C, KNL1, LBR, MCM2, MCM7, METTL1, MEX3B, MLLT11, MT2A, MYBL2, NCMAP, NXPH1, PCDHB3, PDE7A, PFN2, PHLDA2, PIK3R3, PLA2R1, POSTN, RTKN2, SELENOM, SEZ6, SHD, SLN, SMIM3, SNCAIP, SOX4, SSBP4, STEAP2, STMN1, TENM2, TMEM154, TRIM7, TSFM, TTK, UGT8, ZFTA, ZNF3, ZRSR2
Column: Table_3.XLSX-CT_PAN_only_DEGs-Supplementary_Table_3G_List_of_DEGs_overlapping_in_CT_and_PAN_ONLY_with_log2FoldChange_1_5_and_adjusted_P_value_0_05_cut-offs
Caption: the occurrence of tumor sample sources in each neurologic deficit group is provided in **Supplementary Table 3**  Click here for additional data file

Genes (934): A4GALT, ABCA1, ABCG1, ACKR3, ACOD1, ACTL6A, ADA, ADAM17, ADCYAP1, ADGRF5, ADIPOQ, ADORA2B, ADORA3, ADRA1A, ADRA1B, ADRA1D, AFAP1L2, AGER, AGT, AGTR1, AGTRAP, AHR, AHSG, AKAP10, AKIRIN2, AKT1, ALB, ALDH3A2, ALOX15, AMBN, AMER1, ANGPT2, ANGPTL2, ANKRD42, ANPEP, AP2A1, APC, APP, AQP4, AR, ARF6, ARHGEF2, ARID5A, ARL5B, ARMCX3, ARRB1, ARRB2, ASCC1, ASH1L, ATE1, ATF2, ATF3, ATF5, ATG16L1, ATG7, ATM, ATP8A2, AZI2, B3GNT2, B4GALT1, B4GALT6, BACH2, BAG4, BBS12, BCL10, BCL2, BCL2A1, BCL2L1, BCL3, BGN, BID, BIRC2, BIRC3, BLVRA, BMP2, BMP3, BMP4, BMP7, BMPR1B, BMX, BPI, BPIFA1, BRD2, BRIP1, BRMS1, BSG, BST2, BTC, BTG2, BTK, BTRC, BUD23, C1QBP, C1QTNF1, C1QTNF4, C3, C3AR1, C5, C5AR1, C6, C7, C9, CACTIN, CAMP, CAPN1, CASP10, CAT, CAV1, CBL, CBX5, CC2D1A, CCL11, CCL15, CCL2, CCL20, CCL22, CCL5, CCN1, CCND2, CCR4, CCR5, CD14, CD160, CD163, CD276, CD28, CD300C, CD300LD, CD300LF, CD36, CD3E, CD40, CD40LG, CD6, CDH16, CDK2, CDK5R1, CDK9, CDKN1A, CDKN2A, CEACAM21, CEACAM5, CEACAM6, CEACAM7, CEBPA, CEBPB, CEBPD, CEBPE, CEBPG, CES1, CFLAR, CFTR, CHD4, CHD8, CHI3L1, CHIA, CHRNA7, CHST15, CHUK, CITED2, CKS1B, CLCN5, CLDN7, CLEC4D, CLEC4E, CLEC6A, CLEC7A, CLIC4, CLU, CNTFR, COCH, COL17A1, COPA, CORT, CPB2, CRADD, CRIP2, CRP, CSF1R, CSF2, CSF3, CSHL1, CTNNB1, CTNND1, CTSB, CTSC, CTSG, CTSK, CUX1, CX3CL1, CX3CR1, CXCL12, CXCL16, CXCL2, CXCL3, CXCL6, CXCL8, CXCR1, CXCR2, CXCR4, CYBB, CYLD, CYP27B1, CYP2C8, CYP2E1, CYP3A4, CYP4F2, CYSLTR2, DACH1, DAPK1, DDIT3, DDT, DEK, DGCR8, DGKH, DGKZ, DHCR7, DHX15, DLC1, DLL3, DMP1, DNAJA3, DOCK8, DRD5, DUOX1, DUSP1, DUSP10, E2F2, EBF1, ECSIT, EDN1, EGF, EGFR, EGLN2, EGR1, EHF, EIF2AK1, EIF2AK2, EIF3M, ELANE, ENTPD1, EP300, ERBB2, ERC1, EREG, ERO1A, ERVW-1, ESR1, ETS1, ETV3, ETV4, EZH1, EZH2, F10, F13A1, F2, F2R, F2RL1, F3, F7, FADD, FASLG, FASN, FAT1, FBXL17, FBXO32, FBXO42, FCER1G, FCGR1A, FCGR2A, FCN1, FFAR2, FGA, FGF1, FGFR2, FGG, FHL2, FLII, FLT3LG, FLT4, FN1, FOSL1, FOXA2, FOXC1, FOXM1, FOXO1, FOXO3, FOXP1, FPR1, FPR2, FSTL1, GADD45A, GADD45GIP1, GAL3ST1, GALP, GAS6, GATA1, GBA1, GCA, GDF2, GFER, GFI1, GH1, GHSR, GIPR, GLP1R, GLRX, GMFG, GNA14, GNA15, GNAI1, GNAI3, GPER1, GPR132, GPR32, GPR84, GPS2, GPX1, GPX4, GRAMD4, GRB2, GRHL2, GRM2, GSK3B, GSTM1, GTF2H4, H1-4, HABP2, HAMP, HAS2, HCAR2, HDAC1, HDAC10, HDAC2, HDAC3, HDAC8, HESX1, HGF, HIF1A, HLA-C, HMGB1, HMOX1, HNF4A, HNRNPA2B1, HOXA10, HOXB7, HP, HRAS, HRH3, HS6ST1, HS6ST2, HSD17B14, HSP90AA1, HSP90B1, HSPB2, HSPB3, HSPB6, HSPB8, HSPD1, HTR7, HYOU1, ICAM1, ID2, ID3, IFIT2, IFNA2, IFNAR1, IFNAR2, IFNG, IFNGR1, IFNLR1, IGFBP2, IKBKB, IKBKG, IL10, IL10RA, IL10RB, IL11, IL12A, IL12B, IL13, IL15, IL17A, IL17B, IL17C, IL17D, IL17F, IL17RA, IL18, IL18BP, IL18R1, IL18RAP, IL19, IL1A, IL1B, IL1R1, IL1R2, IL1RAP, IL1RAPL1, IL1RN, IL2, IL20RA, IL22, IL22RA1, IL25, IL26, IL27, IL31RA, IL32, IL33, IL33R, IL36A, IL36B, IL36G, IL36R, IL36RN, IL37, IL4I1, IL6, IL6R, IL6ST, IL7, INAVA, ING4, INHBA, INPP5D, INSIG1, IRAK1, IRAK1BP1, IRAK2, IRAK3, IRAK4, IRF1, IRF6, IRF9, ITGA5, ITGAM, ITGAX, ITGB1, ITGB1BP1, ITGB2, JAG2, JAK3, JUN, JUNB, JUND, KCNA3, KCNMA1, KDM3A, KDM6A, KEAP1, KIT, KITLG, KL, KLF2, KLF4, KLF6, KLHL21, KLK1, KLK8, KMT5B, KNG1, KRT14, KRT17, KSR2, L3MBTL2, LAIR1, LAT2, LAX1, LBP, LCN2, LECT2, LEF1, LEFTY2, LGALS4, LGALS8, LIF, LILRA2, LILRA4, LILRB1, LILRB3, LPA, LPAR1, LPAR2, LPAR3, LPIN2, LPL, LRIG1, LRP2, LRP6, LRRC26, LRRC4C, LTB4R, LTF, LY6E, LY96, LYN, MAD2L1, MAML1, MAML2, MAML3, MAP2K1, MAP2K4, MAP2K7, MAP3K1, MAP3K10, MAP3K11, MAP3K13, MAP3K14, MAP3K2, MAP3K3, MAP3K5, MAP3K7, MAPK10, MAPK11, MAPK7, MAPK8, MAPKAPK2, MARCO, MARK2, MAT2A, MAT2B, MAVS, MC2R, MC3R, MCOLN2, MECOM, MEFV, MEOX2, MEP1A, MET, MGLL, MIB1, MIF, MMP1, MMP8, MSLN, MSR1, MSRA, MSTN, MTDH, MTTP, MUC1, MUC2, MUC5AC, MUSK, MVP, MYCBP, MYCL, MYD88, MYO6, NAALADL2, NAMPT, NCOA2, NCOA3, NCOR2, NDRG1, NEFH, NEK6, NELFA, NELFCD, NELFE, NEU3, NEUROG1, NFATC2, NFE2L2, NFIX, NFKB1, NFKBIA, NFKBIB, NFKBID, NFKBIE, NFKBIZ, NKRF, NKX2-3, NKX3-2, NLRC3, NLRP12, NME1, NMU, NOD1, NOD2, NOS1, NOS2, NOS3, NOTCH1, NOTCH2, NPM1, NPY5R, NR1D1, NR1D2, NR1I2, NR3C1, NR4A2, NR5A2, NRF1, NRG1, NSD2, NUCB2, NUPR1, OCLN, ORAI1, ORM1, OSCAR, OSM, OTUD7B, P2RY1, P2RY6, PADI2, PAEP, PARD3, PARP1, PAX3, PDCD1, PDE6B, PDGFB, PDLIM2, PDPK1, PELI1, PELI2, PES1, PF4, PFKFB3, PGF, PHOX2A, PI3, PICK1, PIK3CG, PIK3R1, PILRA, PILRB, PIM1, PIN1, PIP5K1A, PIP5K1B, PLA2G1B, PLA2G2A, PLA2G4A, PLAA, PLAAT4, PLAUR, PLCB3, PLCE1, PLEC, PLSCR1, PNN, PNPLA8, PNPT1, POMC, PON1, PON3, POR, POU2F1, PPARG, PPIF, PPIG, PPP1CC, PPRC1, PPT1, PRDM5, PRG3, PRKAB1, PRKCI, PRKCZ, PRKD1, PRKD2, PRL, PRLH, PRMT1, PRMT2, PROC, PROK1, PROS1, PRTN3, PSENEN, PSMD10, PTAFR, PTEN, PTGER1, PTGES, PTGS2, PTH, PTHLH, PTK2B, PTPN1, PTPN12, PTPN6, PTPRJ, PTX3, PYCARD, RAB10, RAB7B, RABGEF1, RABL6, RAC1, RAF1, RALBP1, RAMP1, RAP1A, RAP1GAP, RAPGEF1, RARA, RASGRP2, RASGRP4, RASSF8, RBM8A, RBMS3, RBPJ, RCAN1, RDH5, REL, RELA, RELB, RET, RETN, REV1, RHBDD3, RIGI, RIPK1, RIPK3, RNASE1, RNASE2, RNF122, RNF41, ROBO3, RPS3, RPSA, RSPO3, RTN2, RUBCN, RUNX2, RXRA, S100A10, S100A7, S100A8, S100A9, SAFB, SAMSN1, SASH1, SBDS, SCARB2, SCD, SCIMP, SDC1, SDC2, SDHA, SELL, SELP, SENP5, SENP6, SENP7, SERPINA1, SERPINB3, SERPINC1, SERPIND1, SERPINE1, SERPINE2, SERPING1, SERTAD1, SFTPA1, SGK1, SGMS1, SH2B3, SH2D3C, SIGIRR, SIGLEC1, SIGLEC16, SIRPA, SIRT6, SLAMF1, SLC12A3, SLC16A1, SLC16A3, SLC22A3, SLC39A4, SLC40A1, SLC9A1, SMAD3, SMARCA4, SMARCB1, SMPD2, SOCS1, SOCS5, SOD1, SOD2, SOSTDC1, SOX10, SOX21, SP1, SPHK1, SPON2, SPP1, SQSTM1, SRC, STAT1, STAT2, STAT3, STAT5A, STC1, STIM1, STK38, STK40, STX11, SUMO2, SUMO3, SYK, TAB1, TAC1, TAF9, TANK, TBC1D23, TBK1, TCF4, TCIM, TENM1, TFAP2A, TFAP2D, TFEC, TGFB1, TGIF1, TGM2, THBD, THBS2, THRA, THRB, TICAM1, TIMD4, TIRAP, TLCD3A, TLR1, TLR10, TLR2, TLR3, TLR4, TLR5, TLR6, TLR7, TLR8, TLR9, TMEM9B, TNC, TNF, TNFAIP3, TNFAIP8, TNFRSF10A, TNFRSF10B, TNFRSF12A, TNFRSF18, TNFRSF1A, TNFRSF25, TNFRSF4, TNFRSF6B, TNFRSF8, TNFRSF9, TNFSF11, TNFSF12, TNFSF13B, TNFSF14, TNFSF15, TNFSF9, TNIP3, TNPO2, TOB1, TOLLIP, TP53, TP63, TPSD1, TPSG1, TPST1, TRADD, TRAF2, TRAF3IP2, TRAF6, TRAFD1, TREM1, TRG, TRIL, TRIM28, TRIM38, TRIM8, TRPA1, TRPM2, TSC1, TSC22D1, TSC22D3, TSLP, TUT4, TWIST1, TXN, TXNDC2, TYMP, TYROBP, UACA, UBE2K, UCN, UCN2, UNC5B, USF2, USP18, USP21, USP25, VCL, VDR, VEGFD, VIP, WDTC1, WNT5A, WRN, WWTR1, XBP1, XDH, XIAP, XRN2, YBX3, YES1, ZBTB16, ZC3HAV1, ZFP36, ZFP64, ZG16, ZMPSTE24, ZNF100, ZNF254, ZNF300, ZNF384, ZNF429, ZNF43, ZNF431, ZNF528, ZNF580, ZNF665, ZNF708, ZNF85, ZNF91
Column: Table_5.xlsx-Sheet0-Supplementary_Table5_IPA_upstream_regulator_analysis_for_CT_DEGs
Caption: with CT-specific differential expression. The full list can be found in Figure 3 and **Supplementary Table 5**  Click here for additional data file

Paper: PMC6559211
